Gene lists read by software from the paper's tables and supplementary files (Rummagene). Names were converted to human gene symbols, whatever the organism studied; row order is not kept.

Genes (9): TUBA1A TUBA1B TUBA1C TUBA3C TUBA3D TUBA3E TUBA4A TUBA8 TUBAL3
Column: jdb-05-00008.nxml--Human_Gene
Caption: to the α-tubulin in the budding yeast, Saccharomyces cerevisiae. Within the human α-tubulin isotypes (**Table 2**)  Isotypes of α-tubulinTUBA1ATUBA1BTUBA1CTUBA3CTUBA3DTUBA3ETUBA4ATUBA8TUBAL3

Paper: PMC5648057
